Paper: PMC9051103
Gene lists read by software from the paper's tables and supplementary files (Rummagene). Names were converted to human gene symbols, whatever the organism studied; row order is not kept.

Column: 41598_2022_Article_10996.nxml--Gene
Caption: change (FC) > 2 times and unadjusted P-value < 0.05 (Wilcoxon test), we identified **1**  N-glycosylated proteins with differential abundance were identified in ALL-OA (OA & DM-OA) group compared to the normal control groupCILPIGHMLUMFN1MFGE8ARID4BSERPINC1APODCLUCD63FBN1COL6A1
Genes (11): APOD ARID4B CD63 CILP CLU COL6A1 FBN1 FN1 LUM MFGE8 SERPINC1
